Paper: PMC7654770
Source: Rummagene, which extracts columns of genes from supplementary tables. Genes are given as human symbols even where the study used another organism, and not in the table's order.

Column: pone.0241924.s004.txt--1q32_1
Caption: 1.45E-118; and PIK3CA was greatly amplified in the 3q26.32 segment (q value = 1.99E-08) (**S2 Table**)  (TXT)  Click here for additional data file
Genes (34): BLACAT1, CDK18, CNTN2, CTSE, DSTYK, ELK4, ETNK2, GOLT1A, KISS1, KLHDC8A, LEMD1, LRRN2, MDM4, NFASC, NUAK2, NUCKS1, PIK3C2B, PLEKHA6, PM20D1, PPP1R15B, RAB29, RAB7B, RBBP5, REN, SLC26A9, SLC41A1, SLC45A3, SLC60A1, SNRPE, SOX13, TMCC2, TMEM81, ZBED6, ZC3H11A

Column: pone.0241924.s004.txt--6p23
Caption: 1.45E-118; and PIK3CA was greatly amplified in the 3q26.32 segment (q value = 1.99E-08) (**S2 Table**)  (TXT)  Click here for additional data file
Genes (5): GFOD1, NOL7, SIRT5, TBC1D7, TBC1D7-LOC100130357

Column: pone.0241924.s005.txt--11q23_3
Caption: value = 1.95E-09; MAP3K1 was deleted from the 5q11.2 segment (q value = 0.012831) (**S3 Table**)  (TXT)  Click here for additional data file
Genes (80): ALG9, ANKK1, APOA1, APOA4, APOA5, APOC3, ARHGAP20, ATP5MG, BACE1, BCO2, BTG4, BUD13, C11orf52, C11orf71, CADM1, CD3D, CD3E, CD3G, CEP164, CFAP68, CLDN25, CRYAB, DIXDC1, DLAT, DRD2, DSCAML1, FDX1, FDXACB1, FXYD2, FXYD6, FXYD6-FXYD2, HOATZ, HSPB2, HTR3A, HTR3B, IL10RA, IL18, JAML, LAYN, MPZL2, MPZL3, NCAM1, NKAPD1, NNMT, NXPE1, NXPE2, NXPE4, PAFAH1B2, PCSK7, PIH1D2, PLET1, POU2AF1, POU2AF2, POU2AF3, PPP2R1B, PTS, RBM7, RDX, REXO2, RNF214, SCN2B, SCN4B, SDHD, SIDT2, SIK2, SIK3, SMIM35, TAGLN, TEX12, TIMM8B, TMPRSS13, TMPRSS4, TMPRSS5, TTC12, UBE4A, USP28, ZBTB16, ZC3H12C, ZPR1, ZW10

Column: pone.0241924.s005.txt--8p21_3
Caption: value = 1.95E-09; MAP3K1 was deleted from the 5q11.2 segment (q value = 0.012831) (**S3 Table**)  (TXT)  Click here for additional data file
Genes (32): ADAM28, ADAM7, ADAMDEC1, BIN3, C8orf58, CCAR2, CDCA2, CHMP7, DOCK5, EGR3, ENTPD4, GNRH1, KCTD9, LOXL2, NEFL, NEFM, NKX2-6, NKX3-1, PDLIM2, PEBP4, PIWIL2, PPP3CC, R3HCC1, RHOBTB2, SLC25A37, SLC39A14, SORBS3, STC1, TNFRSF10A, TNFRSF10B, TNFRSF10C, TNFRSF10D

Column: pone.0241924.s005.txt--1p36_13
Caption: value = 1.95E-09; MAP3K1 was deleted from the 5q11.2 segment (q value = 0.012831) (**S3 Table**)  (TXT)  Click here for additional data file
Genes (73): ACTL8, AGMAT, AKR7A2, AKR7A3, AKR7L, ALDH4A1, ARHGEF10L, ARHGEF19, ATP13A2, CAPZB, CASP9, CELA2A, CELA2B, CLCNKA, CLCNKB, CPLANE2, CROCC, CTRC, DDI2, DNAJC16, EFHD2, EMC1, EPHA2, FAM131C, FBLIM1, FBXO42, FHAD1, HSPB7, HTR6, IFFO2, IGSF21, KAZN, KLHDC7A, MFAP2, MICOS10, MICOS10-NBL1, MRTO4, NBL1, NBPF1, NECAP2, OTUD3, PADI1, PADI2, PADI3, PADI4, PADI6, PAX7, PLA2G2A, PLA2G2C, PLA2G2D, PLA2G2E, PLA2G2F, PLA2G5, PLEKHM2, PRDM2, RCC2, RNF186, SDHB, SLC25A34, SLC66A1, SPATA21, SPEN, SRARP, SZRD1, TAS1R2, TMCO4, TMEM51, TMEM82, UBR4, UBXN10, UQCRHL, VWA5B1, ZBTB17

Column: pone.0241924.s005.txt--3p21_31
Caption: value = 1.95E-09; MAP3K1 was deleted from the 5q11.2 segment (q value = 0.012831) (**S3 Table**)  (TXT)  Click here for additional data file
Genes (215): ABHD14A, ABHD14A-ACY1, ABHD14B, ABHD6, ACOX2, ACTR8, ACY1, ADAMTS9, ALAS1, ALS2CL, AMIGO3, AMT, APEH, APPL1, ARF4, ARHGEF3, ARIH2, ARL6IP5, ASB14, ATRIP, ATXN7, BAP1, BSN, C3orf18, C3orf49, C3orf62, CACNA1D, CACNA2D2, CACNA2D3, CADPS, CAMKV, CAMP, CCDC12, CCDC51, CCDC66, CCDC71, CDC25A, CDHR4, CELSR3, CEP15, CFAP20DC, CHDH, CIMIP7, CISH, COL7A1, CRIPTO, CSPG5, CYB561D2, DAG1, DALRD3, DCAF1, DCP1A, DENND6A, DHX30, DNAH1, DNAH12, DNASE1L3, DOCK3, DUSP7, ELP6, EOGT, ERC2, FAM107A, FAM3D, FBXW12, FEZF2, FHIT, FLNB, FOXP1, FRMD4B, GLT8D1, GLYCTK, GMPPB, GNAI2, GNAT1, GNL3, GPR62, GPX1, GRM2, HEMK1, HESX1, HYAL1, HYAL2, HYAL3, IFRD2, IHO1, IL17RB, IL17RD, IMPDH2, INKA1, IP6K1, IP6K2, IQCF1, IQCF2, IQCF3, IQCF5, IQCF6, ITIH1, ITIH3, ITIH4, KBTBD8, KCTD6, KIF9, KLHDC8B, KLHL18, LAMB2, LMOD3, LRIG1, LRRC2, LRTM1, LSMEM2, MAGI1, MANF, MAP4, MAPKAPK3, MITF, MON1A, MST1, MST1R, MUSTN1, MYL3, NBEAL2, NCKIPSD, NDUFAF3, NEK4, NICN1, NISCH, NME6, NPRL2, NT5DC2, P4HTM, PARP3, PBRM1, PCBP4, PDE12, PDHB, PFKFB4, PHF7, PLXNB1, POC1A, PPM1M, PRICKLE2, PRKAR2A, PRKCD, PRSS50, PSMD6, PTH1R, PTPN23, PTPRG, PXK, QRICH1, RAD54L2, RASSF1, RBM15B, RBM5, RBM6, RFT1, RHOA, RNF123, RPL29, RPP14, RRP9, SCAP, SELENOK, SEMA3B, SEMA3F, SEMA3G, SETD2, SFMBT1, SHISA5, SLC25A20, SLC25A26, SLC26A6, SLC38A3, SLMAP, SMARCC1, SNTN, SPATA12, SPCS1, SPINK8, STAB1, STIMATE, STIMATE-MUSTN1, SUCLG2, SYNPR, TAFA1, TAFA4, TASOR, TCTA, TEX264, THOC7, TKT, TLR9, TMA7, TMEM115, TMEM89, TMF1, TMIE, TNNC1, TRAIP, TREX1, TUSC2, TWF2, UBA3, UBA7, UCN2, UQCC5, UQCRC1, USP19, USP4, WDR6, WDR82, WNT5A, ZMYND10, ZNF589

Column: pone.0241924.s005.txt--4q35_2
Caption: value = 1.95E-09; MAP3K1 was deleted from the 5q11.2 segment (q value = 0.012831) (**S3 Table**)  (TXT)  Click here for additional data file
Genes (11): CYP4V2, DUX4, F11, FAT1, FRG1, FRG2, KLKB1, MTNR1A, TRIML1, TRIML2, ZFP42

Column: pone.0241924.s005.txt--11p15_5
Caption: value = 1.95E-09; MAP3K1 was deleted from the 5q11.2 segment (q value = 0.012831) (**S3 Table**)  (TXT)  Click here for additional data file
Genes (18): ANO9, B4GALNT4, BET1L, CIMAP1A, IFITM1, IFITM2, IFITM3, IFITM5, NLRP6, PGGHG, PKP3, PSMD13, PTDSS2, RIC8A, RNH1, SCGB1C1, SIGIRR, SIRT3

Column: pone.0241924.s005.txt--5q11_2
Caption: value = 1.95E-09; MAP3K1 was deleted from the 5q11.2 segment (q value = 0.012831) (**S3 Table**)  (TXT)  Click here for additional data file
Genes (5): ANKRD55, GPBP1, MAP3K1, MIER3, SETD9

Column: pone.0241924.s005.txt--2q37_3
Caption: value = 1.95E-09; MAP3K1 was deleted from the 5q11.2 segment (q value = 0.012831) (**S3 Table**)  (TXT)  Click here for additional data file
Genes (35): AGXT, ANKMY1, ANO7, AQP12A, AQP12B, ATG4B, BOK, CAPN10, COPS9, D2HGDH, DTYMK, DUSP28, FARP2, GAL3ST2, GPC1, GPR35, HDAC4, HDLBP, ING5, KIF1A, MAB21L4, MTERF4, NDUFA10, NEU4, OR6B2, OR6B3, OTOS, PASK, PDCD1, PPP1R7, RNPEPL1, RTP5, SNED1, STK25, THAP4

Column: pone.0241924.s003.xlsx-pro_gene_cox-gene
Caption: a hazard ratio (HR) ˃ 1, and 1476 genes with an HR < 1 (**S1 Table**)  (XLSX)  Click here for additional data file
Genes (2227): A1CF, AADAC, AAMP, AASDH, ABCA1, ABCA10, ABCA6, ABCA8, ABCA9, ABCB5, ABCB7, ABCC4, ABCC9, ABCF2, ABCG2, ABHD8, ACACB, ACBD5, ACCSL, ACKR3, ACKR4, ACP2, ACP5, ACR, ACSM2A, ACSM2B, ACSM5, ACTMAP, ACVR1, ACVR1C, ADA, ADAM33, ADAM8, ADAM9, ADAMTS1, ADAMTS5, ADAMTSL1, ADAT2, ADCK2, ADCYAP1, ADCYAP1R1, ADGRA2, ADGRB2, ADGRD2, ADGRF5, ADGRG3, ADGRG4, ADGRG6, ADGRL3, ADGRL4, ADH1A, ADH1B, ADH1C, ADH4, ADIPOR1, ADK, ADORA1, ADPRS, ADRB1, AFAP1L1, AFDN, AFG1L, AGMAT, AGPAT4, AGTR2, AGTRAP, AHCY, AHRR, AIM2, AK5, AKAP11, AKAP12, AKR1C4, AKT3, AKTIP, ALAS2, ALDH1A2, ALDH1L1, ALDOB, ALKAL1, ALKBH4, ALOX15, ALYREF, AMBN, AMOTL1, AMZ1, ANAPC10, ANAPC11, ANGPT1, ANGPT2, ANGPT4, ANGPTL1, ANGPTL2, ANGPTL3, ANGPTL7, ANK2, ANKFY1, ANKRD13A, ANKRD22, ANKRD36C, ANKRD46, ANKRD54, ANKUB1, ANO6, ANP32D, ANTXR2, AOC3, AP4M1, AP5Z1, APCDD1, APELA, APH1A, APOA2, APOB, APOBEC3D, APOBEC3G, APOC1, APOC3, APOH, APOL5, APOLD1, APOOL, AQP7, AQP7B, ARAP3, ARB2A, ARF5, ARHGAP10, ARHGAP20, ARHGAP24, ARHGAP28, ARHGAP6, ARHGDIA, ARHGEF1, ARHGEF7, ARID1B, ARID5B, ARLN, ARMC1, ARMC12, ARMH1, ARMH4, ARPC1A, ARPC1B, ARRDC3, ART5, ASAH2B, ASB17, ASF1B, ASL, ASPA, ASPSCR1, ASTN1, ATF3, ATF7, ATG4D, ATG5, ATOH8, ATP13A1, ATP13A2, ATP5MF, ATP5PD, ATP6V0B, ATP6V0E2, ATP6V1F, ATPSCKMT, ATRAID, ATXN2L, AUH, AUP1, AURKAIP1, AVPR1A, BACE1, BAG2, BAMBI, BATF, BATF2, BBS2, BCAS3, BCAT1, BCHE, BCKDHB, BCL2A1, BCL3, BCL6B, BCL7B, BCLAF1, BFSP2, BHLHE22, BHMT2, BICC1, BICDL1, BIRC2, BIRC3, BKGD, BLOC1S6, BLVRA, BMP2, BMP3, BMP6, BMX, BNC2, BNIP2, BRAT1, BRD4, BRMS1, BRMS1L, BRS3, BST2, BTBD19, BTBD3, BTBD6, BTBD7, BTNL3, BTNL9, BUD23, BUD31, C11orf98, C14orf180, C19orf12, C19orf38, C19orf53, C1QL3, C1QTNF7, C1QTNF9, C1orf185, C1orf226, C1orf53, C2CD2, C2orf15, C3orf49, C5orf58, C6, C6orf120, C6orf47, C6orf58, C7orf33, C8A, C8orf88, C8orf90, CA1, CA13, CA3, CA4, CA5B, CAB39L, CABP1, CACNA1C, CACNA1G, CALCB, CALCRL, CALD1, CALHM4, CALHM5, CALR, CALR3, CAMK1D, CAMP, CAMSAP1, CAPG, CAPN2, CAPZA3, CARD19, CARD6, CARNS1, CASP2, CASP8, CASP9, CATSPER1, CAV1, CAV2, CAVIN2, CBLN4, CBR1, CC2D2A, CCBE1, CCDC102B, CCDC122, CCDC124, CCDC144A, CCDC152, CCDC157, CCDC160, CCDC167, CCDC178, CCDC24, CCDC28B, CCDC3, CCDC38, CCDC51, CCDC57, CCDC74A, CCDC74B, CCDC80, CCDC81, CCDC88C, CCDC89, CCDC9, CCDC97, CCDC9B, CCL1, CCL11, CCL14, CCL16, CCL17, CCL19, CCL25, CCL5, CCM2L, CCN1, CCN2, CCN3, CCN5, CCNC, CCNI2, CCNO, CCR5, CCR7, CCSER1, CCSER2, CD163L1, CD1B, CD1E, CD2, CD24, CD247, CD27, CD300LF, CD300LG, CD34, CD36, CD3D, CD3E, CD40LG, CD48, CD5, CD52, CD55, CD6, CD68, CD74, CD79A, CD8A, CD93, CD96, CD99L2, CDADC1, CDC40, CDC42BPA, CDC50A, CDH12, CDH13, CDH17, CDH23, CDH5, CDH6, CDK11A, CDK11B, CDK2AP2, CDK5, CDKN3, CELSR2, CENPX, CEP112, CEP131, CEP162, CEP250, CEP68, CES2, CFAP20DC, CFAP251, CFB, CFHR1, CFL2, CGB1, CGB5, CHCHD5, CHD9, CHIC2, CHIT1, CHL1, CHLSN, CHMP2A, CHMP3, CHMP4B, CHPF2, CHST7, CHSY3, CHURC1, CIB3, CIB4, CIBAR2, CISD1, CISD3, CIT, CLBA1, CLDN11, CLDN16, CLDN17, CLDN19, CLEC1A, CLEC2D, CLEC3A, CLEC6A, CLIC4, CLIC6, CLN6, CLOCK, CLPSL2, CLSTN3, CLVS2, CLXN, CMA1, CMTM2, CMTM4, CMTR2, CNEP1R1, CNGA1, CNN1, CNPY3, CNR1, CNRIP1, CNTF, CNTN6, CNTNAP3B, COG6, COL14A1, COL25A1, COL6A5, COLEC12, COMMD7, COPE, COPG1, COPS6, COPS9, COQ8B, CORO1A, CORO2B, COX10, COX7A1, CPA1, CPB2, CPEB1, CPLX3, CPN1, CPNE2, CPO, CPSF4, CR1L, CRELD2, CREM, CRHBP, CRISP1, CRISP2, CRISP3, CRISPLD1, CRK, CRPPA, CRTAM, CRTAP, CSN1S1, CSRNP3, CST1, CST7, CTNNAL1, CTSD, CTSW, CTSZ, CUL5, CUTC, CXCL10, CXCL13, CXCL9, CXCR3, CXCR6, CXorf49, CXorf49B, CYB5B, CYB5R4, CYBC1, CYLC2, CYP1A2, CYP27A1, CYP2C8, CYP2S1, CYP2U1, CYP4F11, CYP7A1, CYRIA, CYTH1, CYTH3, CYTL1, CYYR1, DAAM2, DAB2, DAB2IP, DAO, DAOA, DAXX, DBNL, DCN, DCUN1D3, DCUN1D4, DCXR, DDR2, DDRGK1, DDX39A, DDX3X, DDX4, DDX49, DDX56, DEF6, DEFB112, DEFB119, DENND1C, DENND2D, DERL3, DGKI, DHRS4, DHRS4L2, DHRS7, DIP2C, DIPK2B, DKK3, DLAT, DLC1, DLG2, DLGAP2, DLL4, DMGDH, DNAAF8, DNAAF9, DNAJB4, DNAJC30, DNAJC5B, DNTTIP1, DOCK6, DOK3, DOK7, DOP1A, DORIP1, DPCD, DPH6, DPP4, DPP9, DPRX, DPYSL3, DRAP1, DRD2, DRD5, DSC1, DSE, DSG4, DSTN, DTWD1, DTX3L, DUS1L, DUX4, DUXA, DYM, DYNLT1, EBF1, EBF2, EBF3, ECM2, ECSCR, EDA, EDA2R, EDNRB, EEA1, EEF1AKMT3, EFCAB12, EFCAB5, EFEMP1, EFHC1, EFHD2, EGFL7, EGFLAM, EGR1, EHHADH, EIF2B4, EIF5AL1, EIPR1, ELK3, ELOB, ELOF1, ELP6, EMC2, EMC9, EMCN, EML1, EMP1, EMX2, ENAM, ENDOV, ENPEP, ENTPD6, EOGT, EOMES, EPB41L2, EPB41L4B, EPB42, EPDR1, EPHA1, EPHA3, EPHB1, EPM2A, ERCC6, ERCC6L2, ERG, ERMARD, ERP29, ERVFRD-1, ESAM, ESD, ETFA, ETNK2, ETS2, ETV7, EVA1B, EVC2, EVPL, EXOC1, EZH2, F10, F13A1, F2, F2RL1, FAAP24, FABP1, FABP2, FAM107A, FAM110A, FAM120B, FAM124B, FAM13A, FAM13C, FAM153A, FAM162A, FAM162B, FAM170B, FAM180A, FAM180B, FAM219B, FAM236D, FAM47C, FAM47E-STBD1, FAM50A, FAM89A, FAM9C, FANCD2OS, FANCF, FANCM, FASLG, FASTK, FAT4, FAU, FBF1, FBRS, FBXO30, FBXO40, FBXO43, FBXO46, FBXO6, FBXW7, FCGR3B, FCMR, FCRL6, FDX2, FER, FERD3L, FEZ1, FGD3, FGD4, FGF1, FGF2, FGF6, FGF7, FGF8, FHL1, FHL5, FHOD3, FIBCD1, FIGLA, FILIP1, FIS1, FKBP14, FKBP2, FKBP7, FLAD1, FLRT2, FLT1, FLT4, FN3KRP, FOCAD, FOLR2, FOSB, FOXD1, FOXN3, FOXO1, FOXO3, FOXP2, FOXP3, FRRS1L, FSTL1, FTO, FUCA1, FUCA2, FUT7, FXYD1, FXYD3, FZD4, GABARAPL2, GABPA, GABRA2, GABRA4, GABRA6, GABRB1, GABRB2, GAGE12H, GALK2, GALNT12, GALNT15, GALP, GALR3, GAN, GARRE1, GAS1, GATA6, GBP5, GCGR, GCKR, GCLC, GCNA, GDF10, GDF3, GDPGP1, GEM, GEMIN6, GFAP, GFER, GFI1, GHR, GIGYF1, GIMAP1-GIMAP5, GINM1, GIPC2, GIT1, GJB7, GJC2, GJE1, GK, GK2, GLG1, GLIS1, GLT8D2, GLUL, GLYAT, GMIP, GML, GMPPB, GNB2, GNE, GNG11, GNG4, GNG8, GNGT2, GOLGA6A, GOPC, GPA33, GPALPP1, GPAM, GPIHBP1, GPN3, GPR146, GPR17, GPR171, GPR25, GPR27, GPR34, GPR78, GPR85, GPRASP1, GPRASP2, GPRC5B, GPS1, GPSM3, GPX1, GPX3, GRAMD2B, GRAPL, GRB10, GREM2, GRIA3, GRIA4, GRID1, GRIK5, GRK2, GRK4, GRK5, GRN, GRXCR1, GSTK1, GTF2F1, GTF2H5, GTF3A, GUCY2D, GULP1, GUSB, GYS2, GZMA, GZMB, GZMH, GZMK, GZMM, H1-2, H2BC12, H2BC4, H2BC5, H2BW2, H4C9, HAP1, HAS1, HAUS2, HBA1, HBA2, HBB, HBG1, HBG2, HCAR1, HCN4, HCST, HDAC11, HEBP2, HECA, HELQ, HELT, HEPACAM, HEPH, HERC4, HGF, HGS, HHIP, HIF3A, HIGD2B, HINT2, HINT3, HIPK2, HIVEP2, HLA-DQA1, HLA-DQB1, HLA-DQB2, HLA-DRB1, HLA-DRB5, HM13, HMCES, HNRNPC, HNRNPDL, HORMAD2, HOXA2, HOXA5, HOXD10, HOXD9, HPS6, HPSE2, HRAS, HRG, HS1BP3, HS6ST2, HSBP1, HSD17B10, HSD17B13, HSF2, HSPA2, HSPB2, HSPB6, HSPB7, HSPB8, HTR2B, HTRA4, HYAL3, HYCC1, HYI, IAPP, ICAM3, IDO1, IFI35, IFITM10, IFNA17, IFNG, IFT172, IFT22, IFT56, IFT57, IGF1, IGF2R, IGFLR1, IGIP, IGSF10, IGSF8, IHO1, IL11RA, IL12B, IL12RB1, IL17D, IL18, IL18BP, IL1R1, IL21, IL21R, IL2RB, IL2RG, IL31, IL40, IL4I1, IL6, IL9R, IMP4, INHBB, INKA2, INMT, INO80B, INPP5A, IPMK, IPO4, IQSEC3, IRAG1, IRAK1BP1, IRF1, IRF2, IRF2BP1, IRF5, IRF7, IRX2, IRX4, ISG20, ISLR2, ITGA1, ITGAL, ITGAX, ITGB1, ITGB3, ITIH5, ITPA, ITSN1, IZUMO2, JAM2, JAM3, JCAD, JMJD1C, JMY, JPH2, JRKL, KALRN, KANK2, KATNA1, KATNBL1, KBTBD6, KCNA1, KCNIP2, KCNJ10, KCNJ11, KCNJ16, KCNK4, KCNMB1, KCNMB2, KCNT1, KCTD10, KCTD16, KCTD17, KEL, KIAA0040, KIAA0408, KIAA1143, KIAA2013, KIF26A, KIF5B, KIR2DL4, KIRREL1, KISS1, KIT, KL, KLB, KLF10, KLF11, KLF4, KLF6, KLF7, KLF9, KLHDC7B, KLHL3, KLHL33, KLHL36, KLHL4, KLRB1, KNG1, KPNA3, KPTN, KRTAP1-5, KRTAP10-5, KRTAP13-3, KRTAP19-2, KRTAP19-7, KRTAP20-1, KRTAP26-1, KRTAP27-1, KRTAP3-3, KRTAP4-11, KRTAP5-3, KRTAP5-6, KRTAP8-1, L1CAM, LAG3, LAMA2, LAMA4, LAMP3, LAMTOR2, LAMTOR4, LANCL3, LATS1, LATS2, LAYN, LCA5, LCE1D, LCE4A, LCN12, LCP1, LDB2, LEF1, LEP, LEPR, LETM2, LGALS12, LGI4, LHFPL3, LHFPL6, LHX3, LHX6, LILRB4, LILRB5, LIMCH1, LIMD2, LIMK1, LIMS2, LIPH, LMBRD1, LMO2, LMOD1, LOC102723451, LONRF3, LOXHD1, LPA, LPL, LRCH2, LRP11, LRP1B, LRRC23, LRRC3B, LRRC45, LRRC61, LRRC70, LRRC73, LRRC8A, LRRN3, LRRN4CL, LRRTM2, LRWD1, LSM11, LSS, LST1, LTA, LTB, LTBP2, LTK, LTN1, LTV1, LVRN, LYNX1, LYRM2, LYRM7, LYSMD2, LYVE1, LYZL2, MAB21L1, MACC1, MACROH2A1, MAD2L2, MAFA, MAGEA9B, MAGT1, MAMDC2, MAN2B1, MANF, MAP1LC3C, MAP2, MAP3K3, MAP3K4, MAP3K7CL, MAP4K1, MAPK8, MAPKAPK3, MAPT, MARVELD1, MAS1L, MASP1, MATK, MATN2, MAX, MB21D2, MBL2, MBLAC1, MBTPS1, MC3R, MC4R, MCAM, MCHR2, MCIDAS, MCOLN2, MDFI, MEA1, MED17, MEDAG, MEGF11, MEI1, MEIS2, MEOX2, MERTK, METTL16, MGARP, MICU1, MICU3, MIIP, MINAR1, MINDY2, MINDY4B, MKRN1, MLIP, MME, MMGT1, MMP27, MMP9, MMRN1, MMUT, MN1, MOCS1, MOGS, MORC3, MORF4L1, MORN2, MORN3, MOSPD1, MOV10, MPC1, MPC1L, MPG, MPND, MPRIP, MPV17, MPZL3, MRAP, MRE11, MRGPRF, MRGPRG, MRGPRX1, MRGPRX2, MRGPRX3, MRO, MRPL12, MRPL18, MRPL52, MRPL55, MRPS33, MRPS34, MS4A8, MSANTD4, MSRB3, MTFP1, MTM1, MTMR10, MTMR9, MTO1, MTRES1, MTRF1L, MUC21, MUC3A, MUC4, MVP, MXI1, MXRA7, MYADM, MYBPH, MYCT1, MYD88, MYDGF, MYH11, MYH15, MYH6, MYH7B, MYL5, MYLK, MYLK4, MYOC, MYOCD, MYOM1, MYOZ2, MZT2A, MZT2B, NAA10, NAA16, NAALAD2, NAALADL1, NAB2, NACC1, NADK2, NAGA, NAP1L2, NAP1L3, NAT14, NAT16, NAT9, NAXE, NCALD, NCF1, NCOA2, NDEL1, NDN, NDUFA3, NDUFAF3, NDUFAF4, NDUFAF8, NDUFB2, NDUFB7, NDUFS1, NDUFS8, NECAB2, NECTIN3, NEDD8, NENF, NEXN, NFAM1, NFE2, NFIA, NFIX, NFKB2, NFKBIA, NFKBIE, NFRKB, NGDN, NHSL2, NINJ1, NIPSNAP3B, NKAIN1, NKAIN2, NKAPL, NKG7, NLGN1, NLRX1, NME1, NOBOX, NOS1, NOS1AP, NOS2, NOTCH1, NOTCH4, NOVA2, NOX4, NPAP1, NPR1, NPR2, NPR3, NPY2R, NR1D2, NR4A1, NR4A3, NRK, NRN1, NRP1, NSFL1C, NSG1, NSUN5, NT5E, NTF4, NUAK1, NUAK2, NUB1, NUDC, NUDT13, NUDT14, NUDT16L1, NUDT18, NUDT21, NUP210, NUP43, NUP88, OCM2, OGN, OLFML1, OMD, OPN4, OPRM1, OPRPN, OR10H3, OR10J1, OR10K1, OR10P1, OR11A1, OR11H12, OR11H2, OR13C2, OR13C3, OR13C4, OR14J1, OR1A2, OR1D5, OR2A42, OR2AP1, OR2G3, OR2H1, OR2V2, OR4A15, OR4C15, OR4C46, OR4F6, OR4L1, OR4N2, OR51A4, OR51B4, OR51D1, OR51F2, OR51G2, OR52B2, OR5AN1, OR5AS1, OR5AU1, OR5B17, OR5D14, OR5D18, OR5I1, OR5K1, OR5K2, OR5K3, OR5L2, OR5M10, OR5T2, OR5T3, OR6C1, OR6C4, OR6C76, OR6K2, OR6K6, OR6N2, OR6P1, OR7E24, OR7G2, OR8K1, ORAI2, ORC3, OSBPL10, OSBPL2, OSCAR, OST4, OSTM1, OTC, OTOL1, OTUD3, OVOL2, OXLD1, OXR1, OXTR, P4HB, PABPC4L, PACS1, PAFAH1B1, PAFAH1B2, PAFAH1B3, PAGE1, PAK1, PAK3, PAK5, PAM, PAMR1, PAOX, PAPOLB, PAPSS2, PAQR4, PARD6A, PARD6G, PARG, PARK7, PARP1, PARP12, PARP3, PARP9, PARVA, PASK, PAX6, PBX3, PCBP1, PCCA, PCDH11X, PCDH11Y, PCDH12, PCDH18, PCDH9, PCDHA10, PCDHAC2, PCDHB12, PCDHB15, PCDHB2, PCDHB4, PCDHGA11, PCDHGA12, PCDHGA2, PCDHGA6, PCDHGB6, PCK1, PCK2, PCMT1, PCP2, PCSK5, PCSK7, PCYT1B, PCYT2, PDAP1, PDCD1, PDCD2, PDCL, PDE10A, PDE1A, PDE2A, PDE3A, PDE6G, PDE7B, PDGFA, PDGFD, PDGFRA, PDIA3, PDIA4, PDLIM3, PDP1, PDSS2, PDZD2, PDZD9, PDZRN4, PEAK1, PEAR1, PELI2, PENK, PEX10, PEX3, PGAP4, PGK1, PGLYRP2, PGM3, PGM5, PHACTR2, PHAX, PHF10, PHIP, PHKB, PHKG2, PHLDB1, PHLDB2, PI16, PICALM, PIK3C3, PIK3CA, PIM2, PINLYP, PIRT, PIWIL2, PIWIL3, PKD2, PKHD1L1, PKIB, PLA2G2D, PLA2R1, PLAAT4, PLAC9, PLAGL1, PLCXD3, PLD1, PLD5, PLEKHG1, PLEKHH1, PLG, PLK3, PLOD3, PLPP7, PLPPR4, PLS3, PLSCR4, PMVK, PNKD, PNKP, PODN, PODXL2, POFUT4, POLD2, POLR2G, POLR2I, POLR2J, POLR2M, POP7, POU2AF2, POU3F3, POU5F1B, POU6F1, PP2D1, PPA2, PPFIBP1, PPFIBP2, PPIB, PPM1D, PPM1G, PPM1J, PPP1CA, PPP1R12B, PPP1R14A, PPP1R1A, PPP1R1C, PPP1R35, PPP3CB, PPP3R2, PQBP1, PRAMEF33, PRAMEF5, PRCC, PRDM16, PRDM5, PREB, PREX2, PRKAA1, PRKAB2, PRKCZ, PRKD1, PRKD2, PRKG1, PRKG2, PRKN, PRKRIP1, PRLH, PRMT8, PROM1, PRORP, PROSER2, PROX1, PRPH, PRR14, PRR19, PRR30, PRRG1, PRRG3, PRRT3, PRRT4, PRSS51, PRXL2B, PRXL2C, PSD2, PSD4, PSEN2, PSENEN, PSKH1, PSKH2, PSMA5, PSMB10, PSMB5, PSMB8, PSMC3, PSMC4, PSME1, PSME2, PSMF1, PSTPIP1, PTCD1, PTCHD1, PTCHD4, PTEN, PTGES3, PTGFR, PTGIS, PTH1R, PTMA, PTPMT1, PTPN14, PTPN18, PTPN21, PTPN23, PTPN5, PTPN6, PTPN7, PTPRB, PTPRG, PTPRM, PTTG1IP, PURG, PXMP4, PYGM, PYGO2, PYROXD1, QARS1, QKI, QPRT, QRSL1, QTMAN, RAB13, RAB18, RAB23, RAB28, RAB2A, RAB4B, RABGAP1, RAC2, RAD51AP2, RAET1G, RALY, RAMP1, RANBP3L, RAP1GAP2, RAPGEF2, RAPGEFL1, RARS2, RASAL2, RASAL3, RASGRF2, RASSF9, RBBP8, RBCK1, RBFOX2, RBM10, RBM15B, RBM42, RBM46, RBM7, RBMS2, RBMS3, RBMY1E, RC3H2, RCC1L, RCC2, RDH12, RDH5, RECK, REEP2, REEP4, RELB, RELN, REPIN1, REPS1, RERGL, REV3L, RFC2, RFNG, RFPL4B, RFTN2, RFX8, RFXANK, RGPD6, RGS14, RGS16, RGS17, RGS20, RGS3, RGS6, RGS7BP, RHBDD2, RHBDF2, RHOC, RHOD, RHOJ, RIOX1, RIPK4, RITA1, RNASE1, RNASE2, RNF112, RNF139, RNF146, RNF39, RNF7, RNGTT, RNLS, ROBO3, ROBO4, ROPN1L, RORB, RP1L1, RPH3A, RPL27A, RPL28, RPL38, RPLP1, RPN1, RPS10-NUDT3, RPS15, RPS6KA1, RPTOR, RPUSD4, RRM2B, RS1, RSPH1, RSPH10B2, RSPH3, RSPRY1, RTN4, RTN4IP1, RUFY2, RUFY4, RUMY3, RUNDC3B, RUNX1T1, RUVBL2, RWDD1, S100A5, S100A6, S1PR4, SAC3D1, SAMD1, SAMD10, SAMD5, SAP130, SAR1A, SART1, SASH1, SBDS, SCAF1, SCAF8, SCAPER, SCARA5, SCGB1C1, SCN2A, SCN2B, SCN3A, SCN3B, SCN4A, SCN4B, SCN5A, SCN7A, SCN9A, SCO1, SDF2L1, SDHAF4, SEC63, SECISBP2L, SELENOH, SELENOP, SELL, SEM1, SEMA3B, SEMA3D, SEMA4D, SEMA5A, SEMA6D, SENP6, SEPTIN1, SEPTIN10, SEPTIN12, SEPTIN9, SERAC1, SERINC1, SERINC4, SERPINA1, SERPINA12, SERPINA3, SERPIND1, SERTM1, SETD7, SETDB2, SF3B4, SFTPA2, SGMS1, SGMS2, SH2B2, SH2D1A, SH2D2A, SH3BGRL3, SH3BP1, SH3D19, SHANK3, SHE, SHISA5, SHOC1, SHOX, SHOX2, SHPRH, SHROOM4, SI, SIAH2, SIAH3, SIK2, SIRPG, SIRT4, SIRT7, SIT1, SKAP1, SKOR2, SLAMF6, SLAMF7, SLAMF8, SLC12A9, SLC15A4, SLC16A2, SLC16A7, SLC17A2, SLC17A5, SLC17A7, SLC19A3, SLC1A1, SLC1A4, SLC1A7, SLC20A2, SLC22A1, SLC23A1, SLC25A10, SLC25A16, SLC25A32, SLC25A47, SLC27A2, SLC2A4, SLC2A4RG, SLC2A6, SLC35G2, SLC38A2, SLC39A1, SLC45A1, SLC4A1, SLC5A4, SLC66A1, SLC67A1, SLC67A2, SLC7A10, SLC7A14, SLC7A4, SLC9C2, SLCO1C1, SLIT2, SLIT3, SLITRK5, SMAD2, SMAD4, SMAP1, SMIM1, SMIM10, SMIM17, SMIM8, SMKR1, SMPD4, SMR3B, SMTN, SMYD1, SMYD4, SNAPC2, SNCA, SND1, SNRNP35, SNRPD2, SNX10, SNX18, SNX19, SNX20, SNX3, SNX9, SOCS1, SOHLH1, SOWAHD, SOX7, SP140, SPACA1, SPAG16, SPATA31E1, SPATA46, SPATA9, SPATC1L, SPI1, SPIB, SPIN3, SPINK8, SPINT4, SPMIP2, SPMIP8, SPN, SPNS2, SPOCK3, SPON1, SPP2, SPPL2C, SPR, SPRY1, SPRYD7, SPX, SRD5A2, SRPX, SRPX2, SRRM4, SRRM5, SRRT, SRSF8, SSBP2, SSNA1, SSR4, SSTR1, SSX2IP, ST3GAL3, ST6GALNAC3, STARD10, STARD8, STARD9, STK39, STON1, STON1-GTF2A1L, STPG4, STRN4, STX12, STX2, STX7, STXBP2, STXBP5, STXBP6, STYXL1, SUCLA2, SUGP1, SUGT1, SULT2A1, SULT4A1, SUN5, SURF2, SUSD3, SVEP1, SVIL, SYCE1, SYN2, SYNCRIP, SYNDIG1L, SYNE3, SYNGR2, SYNJ2, SYNJ2BP-COX16, SYT15B, TAAR2, TAB2, TAC3, TAF11L12, TAF11L14, TAF6, TAFA2, TAL1, TAP1, TAPBP, TAPBPL, TAS2R10, TATDN1, TAX1BP3, TBC1D10C, TBC1D28, TBCB, TBCEL, TBL2, TBP, TBPL1, TBX15, TBX21, TBX5, TCEAL5, TCEAL7, TCF4, TCIRG1, TCP1, TCP11L2, TDRD3, TECPR1, TECRL, TENT5C, TEX12, TEX264, TEX50, TEX51, TFB1M, TFF1, TFPI, TFPI2, TGFBR1, TGM2, TGM6, THAP4, THAP8, THSD1, THSD7A, TIFAB, TIGIT, TIMM10, TIMM23B, TIMP2, TIMP4, TK1, TLCD2, TLL1, TM4SF4, TMA7, TMC7, TMCO5A, TMEM100, TMEM115, TMEM120A, TMEM132C, TMEM160, TMEM164, TMEM170A, TMEM178A, TMEM179B, TMEM181, TMEM207, TMEM220, TMEM223, TMEM229B, TMEM236, TMEM238L, TMEM240, TMEM242, TMEM245, TMEM252, TMEM270, TMEM43, TMEM45B, TMEM60, TMEM88, TMIGD2, TMOD1, TMPRSS12, TMPRSS2, TMT1A, TMUB1, TNFRSF10D, TNFRSF14, TNFRSF18, TNFRSF9, TNIP1, TNIP3, TNS1, TNXB, TOGARAM2, TOR3A, TP53, TP53I13, TPH2, TPM3, TPPP, TPRG1, TRAF1, TRAF2, TRAF3IP3, TRAM2, TRAPPC14, TRDN, TRHDE, TRIM28, TRIM49D1, TRIM64B, TRIM77, TRMT2A, TRPC1, TRPC4, TRPC5OS, TSC22D1, TSEN54, TSHZ3, TSLIG2, TSLIG3B, TSPAN11, TSPY1, TSR3, TSTD1, TTBK2, TTC16, TTC19, TUBA3D, TUBA3E, TUBB4B, TUBE1, TUBG1, TUBGCP5, TUSC2, TUT1, TWIST1, TYMP, TYROBP, U2AF1L4, UBA7, UBAP2L, UBASH3A, UBD, UBE2G1, UBE2L6, UBE2O, UBIAD1, UBL3, UBL4B, UBQLNL, UBR1, UBTF, UBXN1, UBXN11, UBXN6, UBXN7, UFSP1, UGGT2, UGP2, ULBP1, ULBP2, UNKL, UQCC2, UQCC3, UQCRC2, UQCRFS1, URGCP, USF2, USHBP1, USP46, USP49, USP53, UST, VAMP2, VAMP8, VAV3, VCL, VEGFD, VGLL3, VIP, VLDLR, VMA22, VOPP1, VPS16, VPS26A, VSIG8, VSNL1, VSTM4, VTA1, VWF, WAS, WASHC2C, WBP4, WDFY2, WDR62, WDR83, WDR97, WEE1, WNT2B, WNT3A, WNT5B, WSCD1, WTAP, WWOX, XCL2, XG, XKR8, XRCC1, XRCC4, YAP1, YIPF4, YIPF5, YKT6, ZAP70, ZBED11, ZBED2, ZBED3, ZBTB17, ZBTB21, ZBTB26, ZC2HC1A, ZC3H12B, ZCCHC14, ZCCHC17, ZDHHC12, ZDHHC14, ZDHHC15, ZDHHC7, ZEB1, ZFAND1, ZFAND5, ZFHX4, ZFP2, ZFP37, ZFPM2, ZFTA, ZMAT3, ZMIZ1, ZMIZ2, ZMYND10, ZNF106, ZNF212, ZNF248, ZNF25, ZNF282, ZNF292, ZNF3, ZNF334, ZNF33A, ZNF33B, ZNF366, ZNF394, ZNF48, ZNF483, ZNF485, ZNF487, ZNF503, ZNF506, ZNF507, ZNF511, ZNF540, ZNF555, ZNF579, ZNF625, ZNF660, ZNF670, ZNF672, ZNF683, ZNF688, ZNF732, ZNF746, ZNF75D, ZNF777, ZNF786, ZNF793, ZNF836, ZNHIT1, ZNHIT2, ZPBP2, ZSCAN21
